Source: Rummagene, which extracts columns of genes from supplementary tables. Genes are given as human symbols even where the study used another organism, and not in the table's order.

Genes (56): AFDN, APBB1IP, ARAF, ARAP1, ARAP2, ARAP3, ARHGAP20, BRAF, DGKQ, GRB10, GRB14, GRB7, KRIT1, MYO10, MYO9A, MYO9B, PIK3C2A, PIK3C2B, PIK3C2G, PIK3CA, PIK3CB, PIK3CD, PIK3CG, PLCE1, RADIL, RAF1, RALGDS, RAPGEF2, RAPGEF3, RAPGEF4, RAPGEF5, RAPGEF6, RAPH1, RASIP1, RASSF1, RASSF10, RASSF2, RASSF3, RASSF4, RASSF5, RASSF6, RASSF7, RASSF8, RASSF9, RGL1, RGL2, RGL3, RGL4, RGS12, RGS14, RIN1, RIN2, RIN3, SNX27, TIAM1, TIAM2
Column: 41540_2021_170_MOESM4_ESM.xlsx-20_PanRas-Supplementary_Table_3_Concentrations_of_the_Ras-effector_complexes_nM_with_varying_percentage_of_active_PanRas; 41540_2021_170_MOESM4_ESM.xlsx-50_PanRas-Unnamed_0; 41540_2021_170_MOESM4_ESM.xlsx-75_PanRas-Unnamed_0; 41540_2021_170_MOESM4_ESM.xlsx-90_PanRas-Unnamed_0; 41540_2021_170_MOESM8_ESM.xlsx-Sheet1-Unnamed_1; and 19 more
Caption: the 56 effectors and Ras proteins were grouped into 12 effector classes (Supplementary Data **3**)  Supplementary Data 3

Genes (59): AFDN, APBB1IP, ARAF, ARAP1, ARAP2, ARAP3, ARHGAP20, BRAF, DGKQ, GRB10, GRB14, GRB7, HRAS, KRAS, KRIT1, MYO10, MYO9A, MYO9B, NRAS, PIK3C2A, PIK3C2B, PIK3C2G, PIK3CA, PIK3CB, PIK3CD, PIK3CG, PLCE1, RADIL, RAF1, RALGDS, RAPGEF2, RAPGEF3, RAPGEF4, RAPGEF5, RAPGEF6, RAPH1, RASIP1, RASSF1, RASSF10, RASSF2, RASSF3, RASSF4, RASSF5, RASSF6, RASSF7, RASSF8, RASSF9, RGL1, RGL2, RGL3, RGL4, RGS12, RGS14, RIN1, RIN2, RIN3, SNX27, TIAM1, TIAM2
Column: 41540_2021_170_MOESM2_ESM.xlsx-Sheet1-Unnamed_1
Caption: a recent deep-coverage dataset of mRNA and protein expression in 29 normal (healthy) human tissues**1**  Supplementary Data 1

Paper: PMC7881153
